Paper: PMC9980257
Gene lists read by software from the paper's tables and supplementary files (Rummagene). Names were converted to human gene symbols, whatever the organism studied; row order is not kept.

Column: media-2.xlsx-Table_S6-Table_S6_Loss-of-function_disease_genes_identified_to_have_acceptor_or_donor_site_variants_by_GeneDx_clinical_testing
Caption: identified in 1,043 genes currently associated with disease through a loss of function mechanism (**Table S6**)
Genes (1039): AAAS, AARS1, AASS, ABCA1, ABCA12, ABCA2, ABCA4, ABCB11, ABCC6, ABCC8, ABCD1, ABCD4, ABCG5, ABCG8, ABHD12, ABHD5, ACADM, ACADS, ACADSB, ACADVL, ACAN, ACSF3, ACTB, ACVRL1, ADA2, ADAR, ADCY5, ADGRG1, ADGRV1, ADSL, AEBP1, AFF2, AFG2A, AFG3L2, AGA, AGK, AGL, AGPAT2, AGRN, AHI1, AIMP1, AIPL1, AIRE, ALB, ALDH18A1, ALDH5A1, ALDH7A1, ALDOA, ALG11, ALG14, ALG8, ALMS1, ALOX12B, ALOXE3, ALPK3, ALPL, ALS2, ALX4, AMPD1, AMT, ANK1, ANKRD11, ANKS6, ANO5, ANOS1, AP1S1, AP1S2, AP3B2, AP4M1, AP4S1, APC, APOC3, ARFGEF2, ARG1, ARHGAP29, ARID1A, ARID1B, ARL6IP1, ARMC9, ARPC1B, ARSA, ARSL, ARV1, ASH1L, ASL, ASNS, ASPA, ASPM, ASS1, ASXL3, ATF6, ATM, ATP1A2, ATP2A1, ATP2A2, ATP2B2, ATP2C1, ATP6V0A2, ATP7B, ATP8A2, ATR, ATRX, AUH, AUTS2, B3GALNT2, B3GLCT, B4GALT7, BAP1, BARD1, BBS1, BBS2, BBS4, BBS5, BBS9, BCAP31, BCKDHA, BCKDK, BCL11B, BCOR, BCS1L, BLM, BLTP1, BMP4, BMPR1A, BMPR2, BPTF, BRAT1, BRCA1, BRCA2, BRF1, BRIP1, BRPF1, BTK, BUB1B, C2CD3, C3, C6, CA2, CABP2, CABP4, CACNA1A, CACNA1F, CACNA1S, CACNA2D2, CACNA2D4, CAMTA1, CAPN3, CARS2, CASK, CASQ2, CASR, CBS, CC2D1A, CC2D2A, CCDC39, CCM2, CD36, CD40LG, CDAN1, CDC73, CDH1, CDH23, CDK10, CDK13, CDKL5, CDKN2A, CDT1, CENPF, CEP104, CEP120, CEP135, CEP290, CEP41, CEP83, CERKL, CFI, CFTR, CHD2, CHD3, CHD7, CHD8, CHEK2, CHM, CHRNE, CHRNG, CIC, CLCN1, CLCN2, CLCN7, CLCNKB, CLDN19, CLN6, CLTC, CNGA3, CNGB1, CNGB3, CNKSR2, CNOT1, CNOT3, CNTNAP1, CNTNAP2, COG5, COL11A1, COL11A2, COL12A1, COL13A1, COL17A1, COL1A1, COL1A2, COL2A1, COL3A1, COL4A1, COL4A3, COL4A4, COL4A5, COL5A1, COL6A1, COL6A2, COL6A3, COL7A1, COL9A1, COL9A2, COLQ, COQ2, COQ4, COQ6, COQ8B, COX15, CP, CPAP, CPLANE1, CPS1, CPT1A, CR2, CRBN, CREBBP, CRPPA, CRTAP, CSF1R, CSNK2B, CSPP1, CSTB, CTCF, CTNNA1, CTNNB1, CTSA, CTSC, CTSF, CTU2, CUBN, CUL3, CUL4B, CUL7, CWF19L1, CYBB, CYP11B2, CYP19A1, CYP24A1, CYP27A1, DARS2, DBH, DCC, DCDC2, DCLRE1C, DCX, DDC, DDX11, DDX3X, DDX41, DEAF1, DEGS1, DENND5A, DEPDC5, DES, DGUOK, DHCR7, DHPS, DIAPH1, DICER1, DLAT, DLG3, DLG4, DLL1, DMD, DMP1, DNAAF1, DNAH11, DNAH5, DNAH9, DNAI1, DNAJB2, DNAJC21, DNAJC3, DNMT3A, DOCK6, DOCK8, DPAGT1, DPF2, DPM1, DPP6, DPYD, DRC4, DSC2, DSE, DSG2, DSP, DSPP, DTNBP1, DUOX2, DUOXA2, DYNC2H1, DYRK1A, DYSF, EARS2, EBF3, EBP, ECEL1, EDA, EDAR, EFEMP1, EFTUD2, EHMT1, EIF2AK4, EIF2B2, ELAC2, ELN, ELP1, EMD, EML1, ENG, ENPP1, EP300, EPB42, EPG5, EPHB4, ERCC1, ERCC2, ERCC6, ERF, ETFA, ETFDH, ETHE1, ETV6, EVC, EVC2, EXT1, EXT2, EYA1, EYA4, EYS, F12, F13A1, F7, FA2H, FAH, FANCA, FANCC, FANCD2, FANCG, FANCI, FANCL, FANCM, FARS2, FARSB, FASTKD2, FAT4, FBN1, FBP1, FBXO11, FERMT1, FGF10, FGF14, FGFR1, FH, FIG4, FKBP10, FKTN, FLCN, FLNA, FLNB, FLNC, FOLR1, FOXP1, FOXP2, FOXRED1, FRAS1, FREM1, FRMD7, FRRS1L, FYCO1, FZD4, GAA, GABRB3, GALC, GALNT3, GALT, GAN, GATA3, GATA4, GATAD2B, GATM, GBA1, GBA2, GBE1, GCDH, GCH1, GCK, GH1, GHR, GHRHR, GIPC3, GJB2, GK, GLA, GLB1, GLDC, GLDN, GLE1, GLI2, GLI3, GLRA1, GM2A, GMPPB, GNAS, GNB1, GNPAT, GNPTAB, GOSR2, GPAA1, GPHN, GPSM2, GRIN2A, GRIN2B, GRM6, GRN, GRXCR1, GTPBP3, GUCY2D, GYS2, HAAO, HACE1, HADHA, HADHB, HARS2, HBB, HCCS, HDAC8, HEPACAM, HERC1, HERC2, HESX1, HEXA, HEXB, HGSNAT, HIVEP2, HMGCL, HNF1A, HNF1B, HNF4A, HNRNPK, HNRNPR, HNRNPU, HPRT1, HPS4, HPS5, HSD17B3, HSD17B4, HSPG2, HTRA1, IDS, IDUA, IFT140, IFT172, IGF1R, IGHMBP2, IKBKG, IL10RB, IL1RAPL1, IL2RG, ILDR1, INPPL1, INSR, INTS1, IQSEC2, IRF6, ITCH, ITGA2B, ITGA7, ITGB4, ITPA, ITPR1, IVD, JAG1, KANSL1, KAT6A, KAT6B, KCNH2, KCNMA1, KCNQ1, KCNQ2, KDM3B, KDM5B, KDM5C, KDM6A, KDM6B, KIAA0586, KIF11, KIF1A, KIF5A, KIF7, KLHL7, KLKB1, KMT2A, KMT2B, KMT2C, KMT2D, KMT2E, KPTN, KRIT1, KRT10, KRT5, L1CAM, L2HGDH, LAMA1, LAMA2, LAMA3, LAMB1, LAMB3, LAMC3, LAMP2, LARP7, LARS2, LDLR, LEMD3, LGI4, LINS1, LIPA, LMNA, LMX1B, LONP1, LOXHD1, LPIN2, LRBA, LRP2, LRP5, LRP6, LRPPRC, LSS, LTBP4, LZTR1, MAK, MAN2B1, MAOA, MARVELD2, MASP1, MBD5, MCCC1, MCM3AP, MCOLN1, MCPH1, MECP2, MECR, MED12, MED12L, MED13L, MED17, MED23, MEF2C, MEGF10, MEN1, MERTK, MFRP, MFSD8, MICU1, MIPEP, MITF, MKS1, MLC1, MLH1, MMACHC, MME, MMUT, MOCS2, MPDZ, MPI, MPL, MPO, MPV17, MPZL2, MRE11, MRPL3, MRPS22, MSH2, MSH6, MSTO1, MTFMT, MTHFD1, MTHFR, MTMR2, MTR, MTTP, MUSK, MUTYH, MYBPC3, MYH11, MYH14, MYH2, MYO15A, MYO18B, MYO3A, MYO6, MYO7A, MYRF, MYSM1, MYT1L, NAA15, NAGLU, NALCN, NARS2, NBN, NCKAP1, NDUFB11, NDUFB3, NDUFS1, NDUFS2, NDUFS6, NEB, NEFL, NEK1, NEXMIF, NF1, NF2, NFIA, NFIB, NFIX, NFKB1, NGLY1, NIPBL, NLGN4X, NONO, NOTCH1, NOTCH2, NPC2, NPHP1, NPHP4, NPHS1, NPRL3, NR2E3, NR4A2, NRXN1, NSD1, NSD2, NSUN2, NT5C2, NTHL1, NTRK1, NUBPL, NUS1, OCA2, OCLN, OCRL, ODAD2, OFD1, OPA1, OPHN1, OPLAH, OPTN, OTOA, OTOG, OTOGL, OTUD6B, P3H1, P3H2, PAFAH1B1, PAH, PAK3, PALB2, PANK2, PAX3, PAX6, PBX1, PCCA, PCK1, PCNT, PDCD10, PDE6A, PDE6B, PDE6C, PDGFB, PDHA1, PEPD, PET100, PEX1, PEX12, PEX19, PEX5, PEX7, PFKM, PGAP1, PHEX, PHF21A, PHF6, PHF8, PHIP, PHKA1, PHKA2, PHOX2B, PHYH, PIEZO2, PIGL, PIGN, PIGQ, PIGT, PIK3R1, PINK1, PKD1, PKD2, PKHD1, PKLR, PKP2, PLA2G6, PLCB1, PLEC, PLEKHG5, PLOD1, PLOD3, PLP1, PLS3, PMM2, PMS2, PNKP, PNPLA6, PNPO, PNPT1, POC1A, POC1B, POGZ, POLE, POLG, POLR3A, POLR3B, POMGNT1, POMT1, POMT2, POR, POT1, POU1F1, PPA2, PPIB, PPP3CA, PQBP1, PRCD, PRDM16, PRDM5, PRKAR1A, PRKDC, PRKN, PRMT7, PROM1, PROS1, PRPF31, PRUNE1, PSAT1, PTCH1, PTCHD1, PTEN, PTPN11, PTPRQ, PUF60, PUM1, PUS7, PYCR1, PYGM, QRICH1, RAB3GAP1, RAB3GAP2, RAD21, RAD51C, RAD51D, RARS2, RASA1, RB1, RBM10, RECQL, RECQL4, REEP1, RELN, RET, RFT1, RFX3, RLBP1, RMND1, RNASEH2B, RORA, RP1L1, RPE65, RPGRIP1, RPL11, RPL35A, RPS19, RPS26, RPS6KA3, RRM2B, RS1, RSPH1, RSPO4, RTEL1, RTN4IP1, RUNX1, RUNX2, RYR1, SALL1, SBDS, SBF1, SCARB2, SCN1A, SCN1B, SCN2A, SCN5A, SCN8A, SCN9A, SCNN1A, SCYL1, SDHA, SDHAF2, SDHB, SDHD, SEC24D, SELENON, SERAC1, SERPINF1, SERPING1, SET, SETBP1, SETD2, SETD5, SETX, SGCA, SGCD, SGCE, SH3TC2, SHANK1, SHANK3, SIL1, SIN3A, SKIC2, SKIC3, SLC12A1, SLC12A3, SLC12A6, SLC13A5, SLC16A2, SLC17A5, SLC17A8, SLC19A3, SLC20A2, SLC22A5, SLC25A38, SLC26A2, SLC26A4, SLC29A3, SLC2A1, SLC2A2, SLC34A1, SLC34A3, SLC46A1, SLC4A1, SLC52A2, SLC52A3, SLC6A1, SLC6A19, SLC6A3, SLC6A5, SLC6A8, SLC7A7, SLC7A9, SLC9A6, SLCO2A1, SLX4, SMAD2, SMAD3, SMAD4, SMARCA4, SMARCB1, SMARCC2, SMARCE1, SMC1A, SMPD1, SOX10, SOX5, SPART, SPAST, SPATA7, SPG11, SPG21, SPG7, SPINK5, SPTA1, SPTB, SQSTM1, SRCAP, SRD5A2, SSR4, ST3GAL5, STAG1, STAG2, STIL, STK11, STRA6, STRC, STX1B, STXBP1, STXBP2, SUCLA2, SUFU, SURF1, SUZ12, SYN1, SYNCRIP, SYNE1, SYNGAP1, SYNJ1, SYT2, SZT2, TAB2, TANC2, TANGO2, TBC1D23, TBC1D24, TBCD, TBCE, TBCK, TBL1XR1, TBX1, TBX3, TBX4, TBX5, TCF12, TCF20, TCF4, TCIRG1, TCOF1, TCTN1, TCTN2, TDP2, TECTA, TELO2, TFAP2B, TGFB2, TGM1, TGM5, TJP2, TLK2, TMC1, TMEM237, TMEM38B, TMEM67, TMEM70, TMIE, TMLHE, TMPRSS3, TMTC3, TNNT1, TNRC6B, TNXB, TOP3A, TOR1AIP1, TP53, TPK1, TPM3, TPP1, TRAPPC2, TRAPPC9, TRDN, TRIM28, TRIO, TRIOBP, TRIP11, TRIP12, TRIT1, TRNT1, TRPM1, TRPM6, TSC1, TSC2, TSEN54, TSPAN12, TSPEAR, TTC7A, TTLL5, TTN, TUFM, TUSC3, TYMP, TYR, UBA2, UBE2A, UBE3A, UMPS, UNC13D, UNC80, UPB1, USH1C, USH2A, USP18, USP7, USP9X, UVSSA, VARS1, VARS2, VHL, VPS13A, VPS13B, VPS13C, VRK1, VWF, WAC, WAS, WDFY3, WDR26, WDR35, WDR45, WDR62, WFS1, WNT1, WRN, WT1, WWOX, XPC, XRCC4, ZBTB20, ZC4H2, ZEB2, ZFYVE26, ZIC2, ZMIZ1, ZMPSTE24, ZMYM2, ZMYND11

Column: media-10.xlsx-Table_S2-Unnamed_3
Caption: (associated with one or more aberrant splicing events). All variant data are provided in **Table S2**
Genes (8): BRCA1, BRCA2, MLH1, MSH2, MSH6, NF1, PMS2, POU1F1

Column: media-3.xlsx-Table_S7-Table_S7_List_of_likely_benign_canonical_splice_site_variants_identified_in_the_GeneDx_dataset_within_genes_with_loss-of-function_mechanism
Caption: site variants were enriched for high donor loss scores (Figure S4). As detailed in **Table S7**
Genes (19): BCAP31, BRCA1, CEP104, DIAPH1, DMD, DTNBP1, DYRK1A, ELAC2, FOLR1, MED13L, MTR, NDUFB11, NPC2, NPRL3, TOR1AIP1, TSC1, TTN, VPS13B, XRCC4
